Paper: PMC5981804
Source: Rummagene, which extracts columns of genes from supplementary tables. Genes are given as human symbols even where the study used another organism, and not in the table's order.

Column: fphys-09-00495.nxml--Genes
Caption: Tables 1, **2**  Odontogenic differentiation of HMSCs in vitroGrowth factorsBMP6GDF10TGFB1VEGFATranscription factorsRUNX2OSXECM proteinsOCNALPLDSPPCOL1
Genes (8): ALPL BGLAP BMP6 DSPP GDF10 RUNX2 TGFB1 VEGFA
